Paper: PMC4141256
Gene lists read by software from the paper's tables and supplementary files (Rummagene). Names were converted to human gene symbols, whatever the organism studied; row order is not kept.

Column: srep06107-s2.xls-Sheet1-Unnamed_0
Caption: Supplementary InformationSupplementary table S1
Genes (457): AASDHPPT, ABAT, ABCD3, ABCE1, ABHD10, ABI2, ACO1, ACSL3, ADAM17, ADK, AGTPBP1, ALG9, ANAPC13, ANKRD10, ANKRD17, ANKRD27, ANP32E, AP2B1, AP4E1, ARB2A, ARHGEF2, ARHGEF3, ARL6IP1, ASB8, ASF1A, ATF7IP, ATP10D, ATP2C1, ATXN1, ATXN10, AVL9, AVPI1, BAX, BAZ1A, BAZ2A, BBX, BCAR3, BCAT1, BLVRB, BMPR2, BST2, BTBD7, BTG3, C1orf115, C21orf91, CAND1, CANX, CAP2, CAPN1, CASP4, CAST, CCDC47, CCDC85C, CCNB1, CCND1, CCSER2, CD47, CDK13, CDK14, CDKN2C, CDV3, CEP104, CEP350, CHKA, CHMP1B, CKAP4, CNOT4, COG7, COQ10B, CPNE1, CPNE3, CREBL2, CROT, CSRP2, CTBP2, CTNNB1, CTSC, CUL2, CUL3, CXADR, CXCL12, CYBRD1, DBT, DCLRE1C, DDIT4, DDX18, DDX54, DHRS7, DHX29, DHX8, DIP2C, DLGAP4, DNAJA2, DNAJC2, DNTTIP2, DOCK9, DONSON, DPP8, DRAM1, DYRK2, EFEMP1, EFNA1, EIF2S1, EIF4E, EIF4EBP2, EIF4G1, EIF5B, ELAPOR1, ELOVL6, ENO1, ENO2, ENSA, EP300, EPHB4, EPS15, EPS8, EXT1, EZH2, EZR, FABP5, FARP1, FBXO42, FGFR1, FH, FLII, FLNB, FNBP1, FOXN3, FRY, FUBP1, FXN, FXR1, FZD5, FZD6, GALC, GALK2, GALNT1, GALNT12, GALNT6, GAR1, GATAD1, GET1, GGH, GGPS1, GHITM, GIGYF2, GLRB, GM2A, GMCL1, GNAI3, GNAQ, GNAS, GNB1, GNG5, GRSF1, GSK3B, GSPT1, HECTD4, HES1, HEXIM1, HIF1A, HMGCS1, HMGN1, HMGXB4, HNRNPA2B1, HNRNPH1, HNRNPM, HNRNPR, HNRNPU, HSPA4, HSPA9, HSPB1, HSPBAP1, IBTK, IFI30, IFIH1, IFT25, IGFBP5, INSIG1, INTS13, INTS6, IPO9, ITGAE, ITGB4, ITPKC, ITPR1, ITSN1, ITSN2, IVD, JPT1, JUP, KCTD3, KDM3B, KEAP1, KITLG, KRIT1, LAMC1, LARP1, LARP4, LDHA, LEPROTL1, LGALS3BP, LIFR, LMNA, LPCAT1, LPIN2, LRFN4, LRP8, LRRFIP1, LSM14A, LUC7L3, LYRM1, MALT1, MAP2K6, MBNL2, MBOAT7, MCFD2, MED17, MED6, MEF2A, MFHAS1, MGA, MORC3, MRPS35, MRTO4, MSL1, MT1F, MT1G, MT1HL1, MT1X, MT2A, MTDH, MTO1, MTR, MTUS1, MYOF, NAB1, NACC2, NAMPT, NBAS, NBN, NCOA1, NCOR1, NET1, NFATC2IP, NFIB, NFKBIA, NINJ1, NLK, NRCAM, NSD2, NUCLEOLIN, NUP58, NUSAP1, OGA, OPA1, OPN3, OSBPL10, OSMR, PAICS, PAK2, PAPOLA, PAPSS1, PAPSS2, PBX2, PCMT1, PDLIM7, PHACTR2, PHF20L1, PHKB, PHLDA3, PHTF1, PIAS1, PIK3R3, PIP4K2B, PITRM1, PLPP3, PNN, PNO1, PPME1, PPP1R13L, PPP1R3C, PPP2CA, PPP2R1B, PPP3CA, PPP3CB, PPP4R3A, PPP6R3, PRCC, PRELID3B, PREPL, PRKAR2A, PRNP, PROSER1, PRP4K, PRPF39, PRPF40A, PRR11, PRRC1, PRRC2A, PSMA1, PSMB2, PSMC1, PSMD11, PSMD12, PUM2, QKI, RAB11FIP1, RAB21, RABEP1, RABL3, RAD23B, RBBP6, RBBP8, RBM25, RBM39, RBM4, RBMS1, RBPJ, RCN1, RESF1, RETREG2, RFX7, RHEB, RING1, RLIG1, RLN2, RND3, RNF6, RO60, RRAGC, RRAS2, RREB1, RSL1D1, RSRC2, RSRP1, RUFY1, RUFY3, S100A10, SAFB, SCAF4, SCARB2, SDC2, SEC14L1, SEC24D, SEC61G, SEMA4C, SENP6, SERINC3, SET, SETD1B, SETD5, SFPQ, SGPL1, SGPP1, SH3GLB2, SH3YL1, SIRT1, SKIC3, SKIL, SLC22A4, SLC25A36, SLC25A40, SLC26A2, SLC2A10, SLC31A1, SLC38A2, SLC7A1, SLF2, SMARCA4, SNCG, SNRPA1, SNTB2, SNX2, SORD, SOWAHC, SPART, SREK1, SRGAP2, SRM, SS18, SSH1, ST13, STAMBP, STAU2, STC2, STEAP3, STRN3, STX3, SYNCRIP, TAB2, TAF1B, TAPBP, TBC1D2, TBL1XR1, TCERG1, TCF3, TCF7L2, TENT5A, TFAM, TFPI, TGFB2, TGFBR2, THUMPD1, TJP1, TMCC1, TMED2, TMED5, TMEM254, TMF1, TMOD3, TMT1A, TNFRSF10B, TNPO1, TOB2, TOP1, TPM4, TRAF3IP2, TRAF5, TRAK1, TRAM2, TRIM13, TRIM33, TRMT1L, TSN, TSPAN4, TTF1, TUSC2, U2SURP, UBA2, UBE2H, UBE2K, UBE3A, USO1, USP32, USP48, VAMP4, VCP, VEGFC, WDR26, YAP1, YTHDF3, ZBTB18, ZC3H15, ZC3HAV1, ZFAND6, ZFHX3, ZFP36L1, ZMIZ2, ZNF12, ZNF136, ZNF160, ZNF174, ZNF329, ZNF432, ZNF467, ZNF84

Column: srep06107.nxml--Gene_symbol
Caption: (Supplementary Fig. S3). We designated this NAMPT-influenced 39-gene set as the N39 gene signature (**Table 1**)  N39 gene setADKAP2B1AVL9CANXDBTDHRS7DONSONFAM190BFGFR1FOXN3FZD5GGHGM2AIGFBP5ITSN2LAMC1LIFRMETTL7AMT1FMT1GMT1P2MT1XMT2ANAB1NCOA1NCOR1PAPOLAPPME1PPP1R13LPRKAR2ARABEP1RBBP8SGPL1SIRT1SNX2SREK1TAF1BTMED5ZMIZ2
Genes (39): ADK, AP2B1, AVL9, CANX, CCSER2, DBT, DHRS7, DONSON, FGFR1, FOXN3, FZD5, GGH, GM2A, IGFBP5, ITSN2, LAMC1, LIFR, MT1F, MT1G, MT1HL1, MT1X, MT2A, NAB1, NCOA1, NCOR1, PAPOLA, PPME1, PPP1R13L, PRKAR2A, RABEP1, RBBP8, SGPL1, SIRT1, SNX2, SREK1, TAF1B, TMED5, TMT1A, ZMIZ2
